Paper: PMC13622252 (part 2 of 2)
Source: Rummagene, which extracts columns of genes from supplementary tables. Genes are given as human symbols even where the study used another organism, and not in the table's order.

Column: media-2.xlsx-Table_S13-Table_S13_Genes_with_significantly_accelerated_evolutionary_rates_in_white_blood_cells
Genes (2098): CABP1 ADAMTS13 CD244 ANGPTL6 OLR1 DPYSL5 ZNF829 AKT1 ANPEP TRAIP EIF1AD PRMT3 VAT1L CDH6 VTN PRKD1 TMEM218 LEPROTL1 LDLRAD3 SACK1F TRMU HSPA4L CACNB1 ARID3C CELSR1 ATP9A HDAC10 IKZF3 CATSPERG THAP6 SLC25A29 GUCA1B FTO HTR2A ILDR1 APOBEC3G MMP17 VOPP1 ABCB11 CEP135 ERP27 ASAH1 MARVELD2 LRP11 CSNK1E SZRD1 CCN5 WIZ ADCYAP1R1 RGL3 RSAD1 RP9 ITGA6 AIRE TCF4 KCNK10 CREM SSTR3 MOGS MOXD1 DUSP13B SLC36A2 KIFC3 CITED4 IRGQ TSPAN17 CHI3L1 THSD4 A4GALT ASPHD1 ANGPT2 CILP ELMOD3 SEMA3F PDLIM3 CCNE1 KLRD1 SIGLEC15 GP2 PLOD2 TM7SF3 RFC3 SRD5A3 GNA14 IL6R LCT IL4I1 PLA2G7 SELENBP1 BAG3 CGN NUMBL ENTREP2 RNF207 SDCBP2 KCNJ14 PCDH1 TMEM108 SLC6A7 TCN2 CD47 RFNG MFHAS1 CCDC62 RNF11 LARP4 ATP7B ABHD11 KCNG1 TCAF2 DLG4 AAMDC PLPP5 ACAD8 ANKRD55 BTBD9 AGPAT2 DDX31 DENND5B IMPACT CYP2W1 ACSS2 FAM221A CCDC170 ENOSF1 ECE2 VTI1B NKX3-1 CDH3 HIP1 IDO1 LONRF2 MSS51 SPNS2 TRPC6 PCTP SYNM FLNC CLUL1 XRCC2 PDE1C SYT5 DCAF10 MYL10 FN3K MTSS2 VIPAS39 RNF7 SLFN14 VLDLR SLC25A4 MED29 ARK2C NPLOC4 GHR CLSPN EPHB1 PLEKHD1 DPP6 WEE2 HSF5 NALCN THNSL2 CCDC8 NLRP2 PLK4 GK5 RNF166 ZNF746 FLT4 PNPO SLC44A5 STOM SLC5A10 SCIN SLC35D1 ESM1 NSUN6 WNT5B JCAD ISCU SHCBP1 TRIM6 RIOK3 HORMAD2 PCDH9 MYCBPAP EFNA5 CD96 GFRA1 SCN11A WNT9B DPY19L1 PPP1R12B OTUD7A SLC5A2 CCL19 NADSYN1 COL6A6 CCNY TMEM82 ALCAM COL23A1 CBFA2T2 KCNJ16 CUEDC1 SLC60A1 GOLM1 CIBAR2 TJP2 FNDC3B WDR31 GLB1L GFI1B ARHGEF10 TEX14 MYO10 GPR33 LRRK1 FUOM CACNA1G PXN ZNF213 TGM2 NTRK1 HJURP RAD52 SLC39A8 RPS6KB1 ANKRD13B ZNF618 CCDC6 GFPT2 TMEM45A EFCAB3 SMTNL1 AUTS2 PTGIS TTLL4 THRA SULT1E1 SLC25A35 GAN MPZ IGF2R CDON ZGRF1 IQCC CFAP58 SLC26A8 PRRC1 FN1 GOSR1 DOCK5 WLS PALMD SRL SERTAD2 ACP6 COL5A3 MYT1 CYB5R5 ANGPTL4 PYGL MDH1B PRKDC CFHR5 CPA5 ANXA10 PTCD2 ELOF1 ISY1 SLC25A45 SERINC2 GALNT16 CA1 SPIRE2 CYP26A1 CD300LF SLC36A3 CUTA CHKA CD200R1L CBR1 PLA2G4E CHMP4C HSPA12B U2AF1L4 PHLPP2 PNKD FGD4 RAB37 DENND1B SPRED3 ADAM9 SFMBT2 LAMB4 MSR1 ERBB3 PLEKHM1 CA6 RPSA MRO RAB2B HEMK1 LPL TFPI SHE PHACTR2 AMPD2 LDHAL6A CDC20 PYCR3 SAMD8 FAAP24 GGA2 DDIAS ZNF385A JSRP1 ZYG11A ANKRD22 MORN1 HIPK2 IGDCC3 LAD1 LUZP1 OVGP1 DDX4 TMEM138 HPSE TAFA2 PHACTR3 TANC1 EPHA4 SORBS2 CD101 CIDEC TMIGD3 RAP1GAP2 NEK3 MAPK12 FERMT2 CERS3 MMEL1 FBXO2 ZNHIT1 ANKRD24 PGM3 FAM124B TUBGCP5 MMP13 EP300 CALY ZNF135 SLC12A5 LYVE1 NEFM SFRP1 HRH4 LAMA2 JAKMIP2 SACK1A IFI16 WNT2B HAS3 YEATS2 CALD1 S100A6 KIAA0408 SCAMP5 ARHGEF39 DYDC2 SLC4A4 RAB30 MSRB3 ATG4D LGR6 NDST3 CUZD1 PPP1R14D PABPC1L PAWR RBPMS SYT1 FETUB LIPN GLRB PLEKHS1 ENPP1 COL8A1 GPR176 SYT8 UNC45B MBNL2 PIWIL2 MAP3K13 TLR1 TMEM223 PAK1 CHRNA2 DOC2A MBNL1 S100A3 ABI3BP LSG1 MELK RYR2 MYDGF ASXL3 S1PR3 LRRD1 FMN1 MYO3B SLC35E1 OSBPL11 MCF2L2 FANCM COLGALT1 PTGS1 ZC3HAV1L SETD7 RNF144A ALDH5A1 GLIS2 RSKR CRIM1 ACBD6 GNA15 E2F2 TNIP3 OAS1 ABL2 AMPH NLRC4 CAMK1D RRP8 KIF5C CNTN3 ENGASE EPB42 SHB ARHGEF28 NFXL1 CENPL DHX34 ROBO1 PKP2 AMIGO3 KDM1B SLC14A1 TSPAN16 MRNIP RASSF4 CAMK2A VCL DST GAPDHS ZSWIM4 ERN2 FBXO42 RDH5 TTC32 WWTR1 SLITRK3 PERM1 EPHA10 CYP1A1 ORC6 ERICH6 NME9 ILDR2 SEC14L2 FRK TNS2 SSBP2 TOGARAM2 ZNF426 HMGB2 TRPV5 NRGN NR2F6 FAM151B TCF20 AGMAT FRMD4A CPA4 PIGK COL4A3 ACVR2B MAN1A2 IL27RA SIPA1L2 OPLAH PAX8 TENM3 B3GALT1 STPG3 CENPE KLB TAF10 GNA11 EPB41L4A SCRN3 FNTB MRPL35 DNAH8 MYBL1 EFNB2 LRRC58 CCSER2 CDH1 SRCIN1 MSI2 PALLD ATG13 ELK4 KALRN NLN EIF5A2 GLDC BACE2 SLC37A3 INA SRFBP1 SLC24A3 CCDC154 KCNN2 PSMC3IP KIF1B HK2 ABHD2 PTPRH FCER1G F11R KRT23 DGLUCY ADAMTSL4 DRC11 NRAS SOX6 FBP2 NXN PDZRN3 SLC16A4 APEX1 PKD2 PVRIG CPNE8 EHD3 SNX31 ZDHHC23 THY1 PTPRB SLC12A8 HEXIM2 DMTN TCL1A DOCK4 E2F5 RBMS2 AICDA NYAP2 FER1L6 GABRA2 CYP2J2 CLEC4E PREX2 LAMB2 CKB SRC NKIRAS1 SNX27 FFAR4 SLC30A4 CMTM5 TRPC3 SESN3 KIF13A NETO2 KIF27 ARL11 AIPL1 SGSM1 SCAI GALNT10 CYP26B1 DUSP7 NRP1 SASS6 IQSEC3 FHDC1 SDCBP DCDC1 CPA3 ARMC10 SLC7A13 SUSD5 TRPV3 FAM13A SNAPC1 B3GNT8 RNF39 KLHL20 SYNGR4 MEGF9 FXYD6 NPC1L1 CERCAM GLB1L3 ZNF793 DNASE2B SULT2B1 CHRNA3 AS3MT CHRNB1 OSBPL2 TOR1AIP2 SLC36A4 STOX2 RBPJ WDR86 L3HYPDH PM20D2 FGFR1 ECHDC2 ACTL7B OGFRL1 TLR9 ZBTB20 CLDN16 SAG CEP78 CDC6 CDH4 B3GNT5 ERP29 TMED6 ABCA13 MROH8 TMEM212 HEBP2 AGAP1 BAIAP2L1 LARGE1 AP3B2 ISLR LRP2 FST TGM3 AMOTL1 CLIC5 RASA2 SLC22A15 OLFML2A PLA2G4D PTPRF MOG ARRB1 PLD2 PLXNA4 ODAD3 TNS3 ANO10 SALL2 RUSC1 KIAA1755 CACNA1A PLIN4 ZNF334 CHRD NHEJ1 HIF3A STEAP2 NR2E1 DSG2 C2CD2 ACMSD CCNA1 TFAP2E KNG1 ABCG4 KATNAL1 PPP4R2 ATP6V1E2 SLC17A7 XPC SETBP1 YJEFN3 MACROH2A2 CP PRDM15 CXCR5 APC TOMM40L HSD3B7 OSBPL9 PLIN5 DCBLD1 SDHAF4 NKG7 REXO5 IRF6 KLK4 APOC4 KPNA2 LCA5L TTLL1 DLEC1 B3GLCT PRL ARHGEF11 MCOLN3 FYB2 DUOX2 SAP25 PPP4R4 FRRS1 GALNT5 S100A1 SMO ZC3HAV1 TMEM102 SCCPDH FNDC3A ANKRD17 ALB SGK1 NR1I2 IRF7 USP45 ACP5 MAB21L3 IL23R MCHR2 SLC2A14 LIN7A CCRL2 MASTL TRMT61A KPNA5 VIPR2 CHRNB4 NTN4 SLC18A2 PKMYT1 ERI2 SELP KIRREL2 ADGRF3 PLEKHM3 BIRC5 CCDC148 HS2ST1 DRC3 PPEF2 LARP1 RTEL1 FAM114A1 HSPG2 APOL5 METTL22 MAP3K3 CDH17 GPAM IGLON5 SPHK1 ADAM23 FARP2 SPOUT1 CEP126 CLSTN1 ITGB3BP CRABP2 SPATA17 HYDIN TMEM116 GCNT2 LAMP3 SRRD MYOM2 RTN4IP1 EGFL7 TRAP1 CPA6 MARCKSL1 ITLN1 GRIA4 ADGRV1 RSPH6A HAL SKAP2 MAST1 ATP10D ADAMTS2 PDLIM4 GCA P4HA3 IGSF8 SPNS3 FKTN SEC14L3 MYH15 CLMN AZIN2 IFI44L INPP5A RAB33B WHRN HMGN1 CFI CYP1B1 STEAP4 PALD1 NCOA2 ZNF804A EPCAM ATCAY CNTN2 SPATC1 GPNMB TMEM59L SEPSECS SLC15A1 NINL FBXO16 SVEP1 KIF2C CSNK1D CFAP418 CYP1A2 VGLL4 CENPM EVC2 CCDC142 RAPH1 STON1 ST18 CD68 HRH2 PLAU LMO2 ZNF365 TMC1 SNX30 PRSS16 PAPLN ZSCAN22 STK4 PDGFRA SACM1L TENT5B PLEKHG6 RGS9 TNFAIP2 PFDN4 GPR137B ATP5IF1 TM9SF1 GMPR GAS2L3 TOR1B CMTM8 ACRBP SLC19A2 TRIM69 GIMAP1 LDHC GDA PLBD2 RSPO1 TSPAN18 SCUBE2 PTPN14 ZNF425 KCTD5 CAPN9 GLUL NPTXR ABHD16B WDR17 VSIG10 IL24 DPH1 PITPNA ALOX15B EXD1 TTLL3 SH3RF1 NFIX ADAMTS14 IL11 KCNB1 TCHP ITIH3 ARG1 CHEK1 FAR1 RTKN CABLES1 HPCAL4 RPL3L STX2 RASSF6 MMRN2 CCKBR ZNF708 LTB4R2 LMOD3 TM4SF20 BLOC1S6 CYP17A1 LPIN3 DUSP22 SYNPO2 VPS54 SRP19 PEA15 ASPN SPTLC3 ATP8A2 TCF7L2 LMNA CLEC1B REC114 ADRA1A TMOD4 ABCA1 ACSF3 SLC31A2 HIF1AN PATE2 VNN1 KLRB1 COL1A1 MYD88 MECR RBM19 DTHD1 PRKAB1 NDST4 CAPS2 PPT1 GNPAT TNN MKS1 TMEM91 PRPF8 PRKAB2 GTSF1 SFXN3 CXADR TTC28 TBCCD1 KDM6B NUP210L MIP PGAP1 RGL2 NEDD4L MLXIPL ATP6V0A4 ZSWIM5 SNX9 ZFPM2 TAF8 PRTFDC1 SEMA4A ZNF527 VCAN VSTM1 CLEC17A ATP1B2 OVOL1 LCP2 PATL2 IFT38 SHBG ACCSL MAK METTL6 RFC2 TC2N CCN6 ABCC3 CCDC158 ADAMDEC1 MAPK8 ABCC9 MME CLEC1A TENM2 FAM161A ANKRD44 DAPK1 ARNT2 CRISPLD2 SAXO1 TPM2 SLC12A4 SNED1 MAP1LC3A SLC6A6 EHD1 EXOG CDH12 DYRK3 UBN1 ALDH1L2 TRAF3 NUDT7 BAZ2B CCDC61 ADGRE1 DSE ALOX15 DMGDH NELL2 EID2 MCAM CDC42EP1 PGLYRP2 KCNE4 ARHGAP22 ST8SIA5 ATP1A3 CYP2S1 TNK1 PIGX TMEM106B HAPLN3 CA2 GAREM1 ZNF891 KCTD1 SIGLEC9 PURA CACNA1I PDE6A STRIP2 CXCL14 MAP6D1 DGKE APBB2 GPR160 EFCAB8 IFT80 UNC80 ODAD2 CDHR1 ADAMTS17 PRELID2 SLFN12 SETD4 KIF3C DLC1 ZFP69B MRPL45 FRAS1 ABRA TMCC3 NLRP7 PSRC1 PGPEP1 DUSP15 GARNL3 CHIT1 ZCWPW1 ITGB5 DNPH1 NKD1 SPOCK1 ZNF687 DMAP1 ATP11A CEP162 ANLN TRIM24 SLC34A1 ICA1L IFNGR2 IGFBP7 INPP5E FBN2 GRIK4 HMCN1 RPH3A UGT8 F13B KCNH6 DHODH STMN2 ETS2 SKIDA1 SCNN1B FCRL6 RPS19 CA4 TRIM72 RNF43 TDRD6 GPD2 MOK DRC7 IL15 HRG SEMA4C SYT14 ANKEF1 ADAM28 CD72 MYH11 PDZRN4 MYCT1 RGR TNFRSF19 SPOCD1 CREB3L4 CCDC27 TAS2R40 MYOM3 BUB1 RDH13 TUFT1 PFKFB3 EPHB4 IGSF6 EPS15L1 PIH1D2 MDGA1 ALDOB FAM169A DNAJC18 TMEM106A PEX26 IFI44 NFE2 MBP PNP CFAP69 SH3RF3 SEMA6B POLR3E MRRF ALOX12B TUBB1 SLC26A4 RNASEL GJB5 DPYS MRC1 PHOSPHO1 KLF12 CARD6 CYB5R3 CPE HEXB PPM1K FPGS ZWINT AP1S3 TRIO ST14 HOOK2 TFDP2 SAXO4 MXD1 NEK5 NUBPL SASH1 TTYH1 MAP2 CASP12 CKMT2 QTMAN KCNA3 TNFRSF14 FAM219B PLAT NFIB ACOX2 LAMTOR4 CLOCK SMAD9 ARHGAP27 PROSER3 XDH GZMA CSAD ACAT2 TNS4 CENPP ZMAT3 COLGALT2 MR1 SLC25A10 KIF14 TCF7L1 SREK1 BRINP3 PDPN SCNN1G ERGIC1 PANK1 TRIM56 PMFBP1 IDO2 PI16 TMEM181 WBP2NL NSMCE1 CCDC57 PDE9A PSD ADGRB1 ABCA6 SSUH2 PSMG4 MAT1A GAL3ST2 DCBLD2 NSMAF TAT KIF20A IFTAP FICD KCNK5 SLC16A11 PAX6 STX17 ADRB3 NEO1 RPS25 AGXT SPRING1 CYP24A1 CHRNA5 SPATS1 TSPAN33 LTBP1 FBXO40 NAV1 MARCHF2 DKK3 MARCHF1 SGIP1 PLPP3 FOXRED2 LETM1 CREB5 RYK AHSG AIFM2 ACSM4 ZMYND15 PSMG1 ZNF664 KIAA1217 FMO5 TYRO3 ADAMTS1 MANEAL RBM48 CCNI2 NYAP1 STARD5 SLCO1A2 RNMT SLC12A3 ALPL GAREM2 TGOLN2 KLRF2 SCTR OCLN MINAR1 ROGDI TSTD1 TMEM123 ALDH1A3 EGF PCDH7 PLCB2 NOD2 SLC10A5 IDI1 LDB2 INSC DNAJC25 ACTC1 MICAL3 POLQ SNTB1 NRROS GSTCD RGS6 CACNA1C PEX5L HPGDS GAP43 ITGA7 DPM2 INTU TF RNF150 CHD5 MEOX1 ADD2 IRAG1 GRID2IP CFL2 RHPN1 PPP2R2C NPFFR1 ARAP3 FOXH1 AK8 SYT2 BST1 PLXDC2 HCN4 ELF5 SLAMF8 PYHIN1 EPHX2 DLL1 BOC PBLD BICDL1 NLRP12 GFRA2 RAB3A ANKRD33B CYP4F22 LSM4 RHPN2 NSG1 NUDT8 HSP90AB1 DHDDS BEND4 GP1BA PTGFRN MANBAL DNPEP DNAL1 TTLL10 SIX4 USP43 NME8 POLR3G TBC1D30 KRT12 ACTL7A VWA3A WIF1 NID1 COPZ2 TAF1L TDRD9 FSIP2 SLC4A1 SSNA1 DGKH STXBP5 RASAL2 DSC2 GPATCH11 SYNE1 MET RFWD3 SLIT1 ALPK2 MDGA2 EFCC1 RPL7L1 CAVIN2 C7 HOATZ MYLK PRR14L ZNF280B GTSE1 TTC7B ARHGEF4 RTKN2 BMP7 ADAM12 BTRC FLT1 NTNG1 CEACAM4 TPX2 SEPTIN14 HTR3B DESI2 CDH26 UNC5CL OTOG EFHC1 SLC16A1 HTR3A ME1 ZNF503 FAM228B BCAS1 CLIC1 TARM1 GSR CCDC180 TMPRSS11A A1BG C1QC ROS1 RASGEF1C OGDHL DDIT3 PPIC FSD2 GDE1 SLC47A1 BIN2 CD83 NXPH2 PLCE1 MERTK KLHL30 BCL7A HAUS2 SDS CPLANE1 TRMT61B TRIM55 PAOX BCAS4 RIN3 FAT2 MYO15A FBXO47 CENPT ETV1 NRBP2 TRPM8 PRELP CTSG SVOPL NECAB2 PRXL2A MAP3K19 CSGALNACT2 MATN4 TMC5 SLC27A1 ISM1 HOMER2 GUCY2D SLC12A2 AK7 UBASH3B PTPRO S1PR2 ENTPD3 ASPRV1 ZNF599 YES1 KLHDC4 SFRP4 SRSF12 UBE2H EYA3 RBMS3 TAGLN SLC43A3 FCRL4 TRIM45 NDST1 PADI4 POLR1G DCTD BCL2L14 FAM20A GREB1 RGL1 UPK3A HAVCR2 DHRS7B TFR2 GATA2 CD163L1 CYP2B6 GRB7 TRPM1 TGIF2 FHIT CLTCL1 FOXP2 SLC38A6 ANKRD6 TCN1 UBE2G1 DYNC1LI2 TRHDE LSM3 PLEKHA7 PRRT2 SLC25A40 DNASE1 TRPM2 GALM MGAT5 GPR162 ECM1 SLC8A3 NEIL3 TLR2 TNFRSF11A TBC1D2 NSUN7 TTC22 IL13 PLCH2 PARP6 CD300E PLTP KXD1 PAQR9 CLN6 ZNF654 LAMA4 SLC25A47 WDR72 PRUNE2 FRMD3 DFFB NFATC4 SLC30A7 TMEM64 CLCN6 FANCC SPP1 APLP1 DIP2B PAXBP1 MAP4K3 SLC52A1 CCNT1 NEK6 ABHD1 LRRC32 RESF1 MED21 GNAI1 SYNC CCNC ZNF556 GADL1 PODXL2 ITGA2 AK5 TTBK1 MYO16 SLC16A10 NGFR MPP2 TSR3 DENND3 CTSL EPOR PXDNL ALDH3A1 PKP1 BSCL2 ERMAP CPXM1 ATG10 DMRT2 SLC25A30 CACHD1 PPP2R2B TIPE1 SARDH SLC7A2 AKIP1 EPX ZNF516 PDE7B CHRND SLC36A1 DNAAF4 PRMT1 FADS1 FAT4 MAPRE3 CCL15 BNIPL DCAF17 CADM1 CEP89 SPON2 NAV2 IREB2 ADAMTSL2 CAP2 DNAJC22 COX20 DIXDC1 TDRP SSC5D LNX1 MYT1L NR4A1 PASK APOH SEZ6L SLC15A2 MYORG PIGW P2RX7 HUNK MEDAG PNLDC1 NLRP6 ERBB2 RHBDL3 PECR AGGF1 ETF1 NPAS3 LAPTM4B SYT13 SIK1 IQCK ADGRG3 SLC45A3 NMT2 SCNN1D GABBR2 TMCC2 CCDC134 CCDC80 F2RL2 PRR11 NR5A2 GRM2 MED9 INTS7 SORCS1 PNPLA1 CLEC12B SEC14L4 SNX29 CD9 FRAT2 VWCE TRPV1 RAB36 EXOC3L1 MYOZ3 PPM1H SLC38A1 HSD17B3 NUDT16 SLC16A5 CEP19 MYL6B HINT3 PPL LZTS1 KCNH7 SLC71A2 HK3 PSD2 KAZN BOD1 UHRF1 XAF1 DENND2C RNF14 NR4A3 KIAA0319 EEF1A1 RNF217 NAB2 LOXHD1 TCF7 ELOVL5 RABGEF1 FAM184B TRIM54 ITSN1 NMUR1 SERINC5 IER5 MASP1 ELOA ETS1 PODNL1 TRABD2A F2 TGFB1I1 CYB561 DNAJC8 POLR3K SCARF1 CASKIN2 LSR SNX32 RAD54B MOB3A TACC2 PRDM11 PLAUR LIFR MANSC1 SMPD3 SLA SCN3B CHRM5 ABCG5 LCN2 GTPBP10 TLCD5 SLC26A9 SGO1 DPYSL4 CRYBG2 ITGA2B RAB15 ZNF8 PGM2L1 ST6GALNAC2 AMOTL2 COL6A3 ICOS BRDT NIPAL1 IDH3A OASL SLC35D4 ALAD FA2H LMAN1L PPARA GALNT15 TSTD2 FAM162A SLC28A3 AFDN ODF2L ZNF514 AKR1D1 ZYG11B ASGR1 SLC46A2 SERPINB10 UVSSA GLI1 PIPOX ALDH1A1 MBOAT1 SPRY2 SCN5A NPDC1 CAMP STK35 CLEC5A XBP1 RPAP2 BPIFC SLC22A23 IRAK4 VIL1 ATP10B IRF4 MAGI3 AIG1 SACK1E RIN2 CCNJ AMPD1 MRPL16 SPTB PALM2AKAP2 MBTD1 HSD17B13 CLEC7A CDKN2D HSD11B1L NUGGC HDGFL3 HKDC1 ARG2 CDK13 TNS1 LRRC20 BRPF3 TIMP2 PAAF1 HERC5 ZSCAN9 KCNC4 AFAP1 CYB5A SLC4A8 CFAP126 SEC14L5 SLC8A2 KCTD2 HNRNPLL LRP6 UNC5A FBXW12 BBOF1 LCTL CNNM1 UNKL KRT2 CALML6 KLHL38 RNASEH2C GUCD1 OSMR GNAI3 FLVCR1 ACSBG1 SLC7A11 CA5A CD36 BCL2A1 ZNF606 ACSL6 HACD1 MTERF2 KIF11 DHRS9 NPHP3 SRRM4 KIAA1549 GRWD1 TBC1D2B HNF4G RNF19A TGFBI PLEKHA2 DRC8 DGKG ADAM19 FCAR CFAP96 ANKLE1 LOXL3 ANKDD1A LAMC2 SPX PRMT8 COL4A2 GPAT4 TSC1 HSPA12A TUBB6 CRMP1 TMEM131L RASAL1 RAB1A PPP1R16B BRIP1 CTHRC1 ENC1 PTPRM CPS1 FLYWCH1 CD80 NAIP CLIC3 RBP7 SH3BP1 KCNS1 PAX3 CYB561A3 SERPINA6 CNOT6L ELMOD1 FCHO2 ADGRF1 SEMA3E HS3ST1 CCDC149 AVIL CAPS ENAH PGM5 FOLR1 KICS2 QPCT LMTK1 TACR2 PRDM5 SEC22C NPR3 CCDC97 POLR1D WNT3 SRGAP1 SLC41A2 UQCC2 PFAS NAPRT VEPH1 ACAD10 RGMA LPAR2 INPP5J WDR27 DRAM1 ABHD8 RTN1 SLC22A1 LRRC8E TMEM232 TAOK1 GBE1 SLC8A1 SDC3 CHRNB2 SLC23A3 ABCB4 ASAP2 TRIB3 CAMK1 COLEC12 CMKLR2 PIGR UBXN11 DCST2 SH2D7 CHCHD2 GRN NRCAM LTK MCOLN1 MFAP5 PDE4C RPL26 ITGA9 EPS8L1 HFM1 TMC7 MAB21L4 PIP5K1B TNFRSF8 ZDHHC24 ENO3 ERC1 WDR19 PHYHD1 TRPA1 EHD2 CFAP45 CD300LG RXRA UACA COMMD7 F11 CASP5 MOCOS C1QTNF2 PPM1L UBL3 PTPRZ1 CCDC81 HEY1 SLC5A5 HHLA2 HES2 CACNA1E CYP2D6 MMP19 ANKRD2 ATXN1L ABHD12B TNFRSF10A CEP43 FAM20B SFT2D2 PRSS12 ANK3 MTMR11 PUS7L DNAI1 HPD LRRC57 A1CF DTWD2 L3MBTL4 ELOVL7 ZNF175 P4HA2 HP1BP3 CD38 PARVA RILPL1 ABCA9 PHF24 STAT5B IGDCC4 RABGAP1L PLBD1 CLDN15 CASP3 GPR37L1 MTRF1 PIP4K2A BFSP2 TGFB2 QKI MCFD2 IGHMBP2 SEMA3C ACSM3 IL17F NAA60 P2RY2 MTHFD2L NR1I3 CYRIA RAB27B PLEK2 TMEM63C MIPOL1 CEBPZOS GPC5 FCF1 PIK3R5 TM4SF5 NRG1 BGLAP SVIP IQCN APP ITIH5 CLCN7 MYL11 MCM4 BACH2 CSF3 KIAA1143 ACSS3 DCT SLC10A1 NUP43 TG GPM6A DCHS2 KIF23 MGME1 RHBG SLCO2B1 GNAT1 COL16A1 ELAPOR2 SOAT1 TFAP4 GBP7 MMP9 SPAG1 SAMD11 ANKS1A CAPN12 TRMT6 CACNG6 RAB42 P2RY13 AGK SAYSD1 MTERF4 KSR2 ZBTB37 RUFY4 ESR2 ARFGEF3 KCNA5 CD276 ACTA1 SLC6A4 ICOSLG SLC27A5 TPST1 RDH10 GATA4 NOS3 DOK5 MATK ZBTB44 SLC1A6 SLC30A2 KANK1 PTPRN PGF TDRD1
